Paper: PMC12280844
Gene lists read by software from the paper's tables and supplementary files (Rummagene). Names were converted to human gene symbols, whatever the organism studied; row order is not kept.

Column: MNFR-69-e70127-s001.xlsx-Supplementary_File_4-Supplementary_File_4
Genes (98): PANX1, SH3PXD2A, KRTCAP3, KIAA0408, ERI3, GFRA2, PHF12, TNXB, NR3C1, LAMA3, RACK1, MAST3, PTPRN2, PFDN1, TNNI2, NUP98, SDCCAG8, AKT3, PARVG, PRRT1, ANKRD44, CBR4, USP7, TOM1L2, LSP1, RASGRP3, COL9A3, NAF1, GPATCH1, CREB3L2, DDR1, GPR180, FBL, COL8A2, CNGA4, TERT, SERPINA12, RECQL5, KCNE1, C11orf58, ZFP91, PDLIM4, TNFRSF1A, CDKAL1, ALG14, LEFTY2, EPG5, KDM2B, RGL3, PPT2, GFOD2, PPP2R5C, GPT2, GPR19, CDH3, ENTREP2, SAP30BP, MRTFA, ARID1B, COG3, SEZ6, NUP35, ENSA, NFAM1, CDH22, ZRANB3, MYT1L, PRKCH, TMEM33, FBXO31, DYRK1B, SNCA, PRPF3, KIFC3, WNT9B, LPXN, CHD7, CWC22, CFAP161, TMC6, VSIR, SYNGAP1, HOXA5, LRP2, CORIN, SPIDR, HOXA4, PKIB, DRC1, NFIX, CUX1, PEMT, CEP85, ESRP2, ZNF721, AMN, CHID1, TRPC3

Column: MNFR-69-e70127-s001.xlsx-Supplementary_File_5-Supplementary_File_5
Genes (48): ENTREP2, PARVG, C1QL4, SEZ6, BRCA1, LPXN, PFDN1, CREB3L2, CDKAL1, CNGA4, PDLIM4, CSNK1A1, CWC27, ZRANB3, FBRSL1, ZC3H12D, PANX1, ANKRD44, PINX1, TMC6, SYNGAP1, MYT1L, AKT3, SPIDR, CAMKMT, PPP2R5C, SDCCAG8, WBP1L, PRRT1, LSP1, HIF3A, CHD7, SERPINA12, RECQL5, SLC16A1, EPG5, SAP30BP, WNT9B, ARID1B, PTPRN2, PPT2, CDH22, GLIPR1L2, HYCC1, MRTFA, NODAL, TNXB, NR3C1
